Paper: PMC9753104
Source: Rummagene, which extracts columns of genes from supplementary tables. Genes are given as human symbols even where the study used another organism, and not in the table's order.

Column: RA-012-D2RA05796D-s001.pdf-1-Complexes; RA-012-D2RA05796D.pdf-2-Table_1_Elemental_analytical_data_for_C1_C6_complexes; RA-012-D2RA05796D.pdf-3-Unnamed_0; RA-012-D2RA05796D.pdf-9-Table_6; RA-012-D2RA05796D.pdf-15-Table_14_Antimicrobial_activities_of_L_and_all_C1_C6_complexes
Genes (5): C2, C3, C4A, C5, C6
